Paper: PMC11693572
Gene lists read by software from the paper's tables and supplementary files (Rummagene). Names were converted to human gene symbols, whatever the organism studied; row order is not kept.

Column: CPR-58-e13722-s001.pdf-2-Protein_symbols
Genes (23): ENTPD1 CD36 DGAT1 CD34 CRABP1 ACTA2 CCN2 CAMP CDCA3 ADIPOQ CEBPD ADIG ACSL1 CEBPB CD14 ELOVL3 DCN CD68 APOE CD207 DLK1 EBF2 DPP4

Column: CPR-58-e13722-s001.pdf-3-FABP4
Genes (33): SERPINE1 MFAP5 G0S2 PDGFRA TWIST1 PPARG RGS5 LPL SPP1 PDGFRB PCNA TRPS1 SFRP2 PLIN1 SPARC FBN1 WNT2 GREM1 LGR5 TBP VIM TNC TGFB1 SCD PTPRC FASN TGFBI FN1 THY1 PRDM1 POSTN MMP13 NGFR
